Source: Rummagene, which extracts columns of genes from supplementary tables. Genes are given as human symbols even where the study used another organism, and not in the table's order.

Genes (57): PIM3, KDR, DYRK1A, DYRK3, MAPK15, PAK5, RPS6KA3, YES1, TTK, PKD1, MAPK3, MAPKAPK5, STK3, GCK, HIPK2, MAPKAPK2, TAC1, BTK, RPS6KA1, MAPK8, PAK4, PAK6, MELK, RPS6KA5, MAP3K11, CHEK2, MAP3K9, RPS6KB1, PIM1, PKN2, MINK1, SYK, DYRK2, MARK3, CHEK1, MKNK1, TBK1, PIM2, BRSK2, CSK, SRPK1, PLK1, PDK1, SGK1, STK26, MKNK2, STK11, MAP2K1, FGFR1, MAPK1, NEK6, PHKA2, ERBB4, INSRR, ROCK2, IRAK4, NUAK1
Column: v1.xml-Table_1-Kinase

Paper: PMC3759966
